Source: Rummagene, which extracts columns of genes from supplementary tables. Genes are given as human symbols even where the study used another organism, and not in the table's order.

Genes (17): EREG ESM1 FMNL1 GCG GH1 HS6ST1 IL10 LTBP2 PTX3 SFRP1 SIGLEC5 STX16 TNFRSF6B TNFRSF9 TNFSF11 USO1 VCAM1
Column: 12072_2026_11134_MOESM1_ESM.docx-0-Cluster_A

Genes (16): CA9 CXCL9 DKK3 FGF19 GNLY IGSF3 IL6 LIF MCFD2 NOS3 NUCB2 PNLIPRP2 PPY RBP2 SERPINA12 VWF
Column: 12072_2026_11134_MOESM1_ESM.docx-0-Cluster_A_1

Genes (15): ADA2 CCL19 CCL26 CPA2 CSF1 CTSB CTSF MMP12 PDGFRA PLA2G10 PLA2G2A RSPO1 TIMP3 TNFRSF11B XCL1
Column: 12072_2026_11134_MOESM1_ESM.docx-0-Cluster_A_2

Genes (12): ADA2 BGN CBLIF CCL26 CERT1 CTSF DKK4 FCER2 FSTL3 PAPPA SPP1 WASF3
Column: 12072_2026_11134_MOESM1_ESM.docx-0-Cluster_A_3

Genes (12): BGN CBLIF CCL25 CERT1 CTSV DKK4 FCER2 FSTL3 IGFBP1 PAPPA SPP1 WASF3
Column: 12072_2026_11134_MOESM1_ESM.docx-0-Cluster_A_4

Genes (14): ANXA10 CCL25 CCL28 CEACAM21 CTSV FCRLB IGFBP1 IL33R KAZALD1 KRT18 PFKFB2 PTS SOST TNR
Column: 12072_2026_11134_MOESM1_ESM.docx-0-Cluster_A_5

Genes (14): ANXA10 CCL21 CCL28 CEACAM21 EPHA1 FCRLB IL33R KAZALD1 KRT18 PFKFB2 PTS SOST TFPI2 TNR
Column: 12072_2026_11134_MOESM1_ESM.docx-0-Cluster_A_6

Genes (14): CCL21 CLEC11A COL4A1 EPHA1 HS3ST3B1 IL17D IL18BP NCF2 NINJ1 SLAMF8 STAT5B TFPI2 TNFRSF13B TNFRSF1B
Column: 12072_2026_11134_MOESM1_ESM.docx-0-Cluster_A_7

Genes (14): CLEC11A COL4A1 FABP2 FRZB HS3ST3B1 IL17D IL18BP LAG3 NCF2 NINJ1 SLAMF8 STAT5B TNFRSF13B TNFRSF1B
Column: 12072_2026_11134_MOESM1_ESM.docx-0-Cluster_A_8

Genes (14): ARTN CCL3 CCL4 CLEC4D CRIM1 FABP2 FRZB LAG3 OMD RRM2B SCGB3A2 TMPRSS15 TNF TP53
Column: 12072_2026_11134_MOESM1_ESM.docx-0-Cluster_A_9

Genes (14): ARTN CCL3 CCL4 CLEC4D CRIM1 CTRC NRTN OMD RRM2B SCGB3A2 SLC39A5 TMPRSS15 TNF TP53
Column: 12072_2026_11134_MOESM1_ESM.docx-0-Cluster_A_10

Genes (13): ANGPTL1 CALCA CCL2 CCL20 CTRC CXCL13 IL1RN LBP NMNAT1 NPM1 NRTN SLC39A5 VWA1
Column: 12072_2026_11134_MOESM1_ESM.docx-0-Cluster_A_11

Genes (13): ANGPTL1 BANK1 CALCA CCL2 CCL20 CXCL13 FABP1 IL1RN LBP NMNAT1 NPM1 SMOC1 VWA1
Column: 12072_2026_11134_MOESM1_ESM.docx-0-Cluster_A_12

Paper: PMC13676563
